Paper: PMC8844099
Gene lists read by software from the paper's tables and supplementary files (Rummagene). Names were converted to human gene symbols, whatever the organism studied; row order is not kept.

Column: OMCL2022-8033353.nxml--Gene_name
Caption: up- and downregulated genes, such as CYP1B1, POSTN, CLIC3, and LOC728392, are given in **Table 2**  The top 10 upregulated and downregulated DEGsCYP1B1POSTNSULF1ARL4CEFEMP1EPS8IFI16SULT1A2DDR1ST6GALNAC4CSDC2ECHDC3CSPG4KRT19HCFC1R1CLIC3LOC728392
Genes (17): ST6GALNAC4, ECHDC3, IFI16, HCFC1R1, CSPG4, SULT1A2, SULF1, CSDC2, CYP1B1, LOC728392, ARL4C, EFEMP1, DDR1, CLIC3, EPS8, KRT19, POSTN
